Source: Rummagene, which extracts columns of genes from supplementary tables. Genes are given as human symbols even where the study used another organism, and not in the table's order.

Genes (13): ICMT, HEMK1, PRMT1, SMYD3, NTMT1, HEMK2, EEF2KMT, DOT1L, METTL13, METTL18, SETD2, PRMT5, LCMT1
Column: pnas.202215431.nxml--Human_homolog
Caption: arginines, three methylate glutamines, two methylate N-termini, two methylate C-termini, and one methylates histidine (**Table 1**)  S. cerevisiae protein methyltransferases–DOT1LeEF2-KMTeEF1A-KMT2eEF1A-KMT1eEF1A-KNMT†PRMT1METTL18PRMT5HEMK1N6AMT1FibrillarinNTMT1LCMT1SETD1A, SETD1BSETD2SMYD3ICMT

Paper: PMC10265986
